Gene lists read by software from the paper's tables and supplementary files (Rummagene). Names were converted to human gene symbols, whatever the organism studied; row order is not kept.

Genes (12): SULT1E1 SULT2A1 SULT1B1 SULT2B1 SULT1C2 SULT1A1 SULT1A3 SULT1A2 SULT6B1 SULT1C3 SULT1C4 SULT4A1
Column: v1.xml-Table_1-Unnamed_0

Paper: PMC12434715
